Source: Rummagene, which extracts columns of genes from supplementary tables. Genes are given as human symbols even where the study used another organism, and not in the table's order.

Genes (11): ADGRG1, AGA, BGN, CTSD, ERP29, LGALS3BP, LPL, SPARC, TIMP1, TINAGL1, YEATS2
Column: v1.xml-Table_1-Selected_genes

Paper: PMC13813567
